Paper: PMC7396962
Gene lists read by software from the paper's tables and supplementary files (Rummagene). Names were converted to human gene symbols, whatever the organism studied; row order is not kept.

Column: v1.xml-Table_1-Unnamed_0
Genes (7): OSBP2, CDKN2A, CYP2C19, CYP2D6, CYP2C8, CYP1A1, CYP2C9

Column: v1.xml-Table_2-Unnamed_0
Genes (10): CDKN2A, OSBP2, UGT2B7, UGT1A3, UGT1A8, UGT1A1, UGT2B4, UGT1A4, UGT1A9, UGT1A7
